Paper: PMC7982650 (part 43 of 45)
Source: Rummagene, which extracts columns of genes from supplementary tables. Genes are given as human symbols even where the study used another organism, and not in the table's order.

Column: Data_Sheet_2.xlsx-Table_S8-Unnamed_13
Caption: (Ishigaki et al., 2020). The details of the two GWAS data are provided in **Supplementary Table 1**  Click here for additional data file
Genes (1951): AAMP, AATF, ABCD2, ABCF2, ABHD3, ABRACL, ABT1, ACAP1, ACAP2, ACAT2, ACOT7, ACOT8, ACOX3, ACP5, ACP6, ACTB, ACTG1, ACTG2, ACTL6A, ACTR1B, ACTR3, ACTR3B, ADAM10, ADAM12, ADAM19, ADARB1, ADAT2, ADCY3, ADGRE1, ADIPOR1, ADK, ADRM1, ADTRP, AEN, AGAP2, AGMAT, AGPAT2, AGPAT3, AHI1, AHSP, AIM2, AIP, AJM1, AK2, AK3, AKAP13, AKAP5, AKIP1, AKIRIN1, AKNA, AKR7A2, AKTIP, ALDH9A1, ALDOA, ALKBH5, ALKBH6, ANAPC1, ANAPC16, ANAPC7, ANKRD12, ANKRD35, ANKRD39, ANKS1B, ANO9, ANP32B, ANP32E, ANTXR2, ANXA11, ANXA2R, ANXA6, ANXA7, AP1M1, AP3D1, AP3M2, AP5M1, AP5Z1, APBB1IP, APOBEC3C, APOBEC3D, APOBEC3G, APOBEC3H, APOL6, APOLD1, APPBP2, APRT, AQP3, ARAP2, ARF1, ARF3, ARF4, ARF5, ARF6, ARFIP1, ARHGAP11B, ARHGAP15, ARHGAP25, ARHGAP30, ARHGAP45, ARHGAP9, ARHGDIA, ARHGDIB, ARHGEF1, ARID4B, ARID5B, ARIH2, ARL1, ARL16, ARL4C, ARL6IP5, ARL6IP6, ARLN, ARMH1, ARPC1B, ARPC2, ARPC3, ARPC4, ARPC5, ARPC5L, ARPP19, ARRDC1, ARRDC5, ARSA, ASB2, ASCC1, ASH1L, ASH2L, ASPSCR1, ASXL2, ATAD1, ATAD2, ATG16L1, ATG2A, ATG4B, ATIC, ATMIN, ATP1A3, ATP5F1A, ATP5F1C, ATP5F1E, ATP5IF1, ATP5MC1, ATP5MC2, ATP5MC3, ATP5MF, ATP5MG, ATP5PB, ATP6V0A1, ATP6V0C, ATP6V0E1, ATP6V0E2, ATP6V1A, ATP6V1C2, ATP6V1E1, ATP6V1G1, ATP8B2, ATRAID, AURKAIP1, AZIN1, B2M, B3GAT1, B3GAT2, B3GAT3, BABAM2, BACH1, BAD, BAG2, BAG4, BAK1, BARX2, BATF, BAX, BAZ1A, BAZ2A, BBC3, BBLN, BCAS2, BCAS3, BCL11B, BCL2, BCL2L14, BCL7B, BCL9L, BCS1L, BFSP2, BICDL1, BIN1, BIN2, BIRC3, BIRC6, BLOC1S1, BLOC1S6, BMERB1, BORA, BORCS5, BPTF, BRK1, BRMS1, BTG1, BTG2, BTG3, BTLA, BTN3A1, BUB3, BUD31, C11orf58, C11orf98, C12orf42, C12orf57, C16orf54, C18orf32, C19orf12, C19orf25, C19orf53, C1orf122, C1orf216, C20orf144, C21orf91, C2CD4D, C2orf68, C5orf63, C9orf78, CACYBP, CALHM2, CALM1, CALM3, CALR, CAMK4, CAP1, CAPN1, CAPZA1, CAPZB, CARD11, CARD14, CARD16, CARMIL2, CARS1, CASP1, CASP4, CASP8, CBFB, CBX3, CBX5, CCDC107, CCDC12, CCDC136, CCDC141, CCDC159, CCDC167, CCDC47, CCDC57, CCDC66, CCDC88B, CCDC88C, CCDC91, CCL20, CCL22, CCM2, CCND2, CCND3, CCNDBP1, CCNH, CCNI, CCR4, CCR5, CCR6, CCR7, CCR8, CCS, CD164, CD177, CD2, CD226, CD247, CD27, CD274, CD28, CD37, CD3D, CD3E, CD3G, CD4, CD44, CD48, CD5, CD52, CD53, CD58, CD6, CD7, CD70, CD79B, CD82, CD84, CD96, CDC42, CDC42SE2, CDC5L, CDCA4, CDCA7, CDIP1, CDK11A, CDK2AP2, CDK4, CDK5RAP3, CDK9, CDKN1B, CDKN2A, CEACAM1, CEACAM21, CELF2, CENPK, CENPM, CEP135, CEP19, CEP55, CEP85L, CERT1, CES2, CES4A, CFAP410, CFDP1, CFL1, CFLAR, CGAS, CHCHD1, CHCHD2, CHCHD7, CHD3, CHFR, CHKB, CHLSN, CHMP1A, CHMP2A, CHMP4A, CHMP7, CHN1, CHORDC1, CHST11, CIB1, CIRBP, CISD3, CISH, CKLF, CKS2, CLDND1, CLEC2D, CLIC1, CLINT1, CLIP1, CLK1, CLMP, CLN3, CLNK, CLNS1A, CLPP, CLSPN, CLTB, CMAS, CMC2, CMSS1, CMTM3, CMTM7, CNEP1R1, CNIH1, CNKSR1, CNN2, CNPPD1, COG4, COL9A2, COMMD3, COMMD4, COMMD6, COMMD7, COMMD8, COPE, COPG1, COPS2, COPS7A, COPZ1, COQ10B, CORO1A, CORO1B, COTL1, COX10, COX5A, COX6B1, COX6C, COX7A2, COX7A2L, COX7C, COX8A, COXFA4, CPA5, CPSF3, CPSF6, CRADD, CREM, CRIP1, CRLF3, CRTC3, CRYBG2, CSF1, CSK, CSNK1G3, CSRNP2, CSTF1, CSTF2T, CSTPP1, CTLA4, CTNNBL1, CTSC, CUL3, CUTA, CXCL13, CXCR4, CXCR5, CXCR6, CYB561D1, CYB561D2, CYBC1, CYCS, CYFIP2, CYLD, CYRIB, CYTH2, CYTIP, D2HGDH, DAD1, DAP3, DAPP1, DARS1, DBF4, DBI, DBNL, DCAF1, DCAF11, DCAF16, DCK, DCLRE1C, DCP1B, DCPS, DCTPP1, DDB2, DDHD1, DDIT4, DDX1, DDX18, DDX24, DDX46, DDX5, DDX54, DEDD2, DEF6, DENND1C, DENND2D, DENND4C, DENND6B, DERA, DESI1, DGKA, DGUOK, DHX9, DIAPH1, DIAPH3, DIDO1, DIP2A, DIRAS3, DLG1, DLGAP1, DNAAF2, DNAH8, DNAJA2, DNAJA3, DNAJC27, DNAJC3, DNAJC8, DNAJC9, DNASE1, DNMT1, DNMT3A, DNPH1, DOCK2, DOCK8, DOHH, DOK2, DOK5, DPH2, DPP3, DPP7, DR1, DRAP1, DRG2, DTD1, DTHD1, DTYMK, DUSP10, DUSP12, DUSP16, DUSP2, DUSP4, DYNC1H1, DYNLRB1, DZIP3, EBI3, ECH1, ECHDC2, ECI2, EDARADD, EDF1, EED, EEF1A1, EEF1D, EEF1E1, EEF2, EEIG1, EFTUD2, EHD1, EID1, EID3, EIF1, EIF2B1, EIF3D, EIF3F, EIF3H, EIF3I, EIF3K, EIF4E, EIPR1, ELAPOR1, ELAVL1, ELF1, ELMOD2, ELOVL1, ELOVL5, EMB, EMC4, EMC8, EMC9, EML2, EML4, EMP3, ENO1, ENO2, ENOPH1, ENTPD1, EPB41, EPB42, EPHB6, EPHX2, EPOP, ERCC2, ERH, ERI1, ERLEC1, ERP44, ESCO1, ESS2, ETF1, ETFA, ETS1, ETV7, EVI2A, EVI2B, EVL, EWSR1, EXOSC1, EZH2, EZR, F5, FAAP20, FAAP24, FADD, FAF1, FAIM2, FAM107B, FAM110A, FAM174C, FAM177A1, FAM184A, FAM227B, FAM50B, FAM53B, FAM78A, FAM78B, FAM89B, FANCD2, FANCF, FANK1, FARSB, FAS, FAU, FBF1, FBLN7, FBXL5, FBXO2, FBXO27, FBXO33, FBXO7, FBXO8, FBXW11, FCMR, FCRL3, FDFT1, FDXR, FERMT3, FGD3, FGFR1OP2, FH, FIBP, FIP1L1, FKBP5, FLII, FLT3LG, FMNL1, FNBP1, FOXO1, FRMD4B, FUBP1, FUT8, FXR1, FXYD5, FYB1, FYN, FYRD1, FZR1, GABPB1, GABPB2, GADD45A, GADD45G, GALM, GAPDH, GATA3, GBP1, GBP2, GBP5, GCC2, GCHFR, GCNT1, GEM, GFI1, GFUS, GGA2, GGACT, GHITM, GHRL, GINS2, GIPC1, GLCCI1, GLCE, GLMP, GLO1, GLRX, GLT8D1, GMDS, GMFG, GMIP, GMPPA, GMPR2, GNG2, GNG4, GNG8, GOLGA8A, GOLGA8B, GPANK1, GPAT3, GPATCH2L, GPBP1, GPR108, GPR132, GPR155, GPR180, GPR19, GPR68, GPRIN3, GPS1, GPSM3, GRAMD2B, GRAMD4, GRAP2, GRB2, GRK6, GRPEL2, GRSF1, GSDMD, GSKIP, GSPT1, GSTK1, GSTZ1, GTF2B, GTF2H2, GTF3C6, GTSF1L, GYPC, GZMM, H1-3, H2AZ1, H2AZ2, H2BC15, H3-3B, HACD1, HAGH, HAPLN3, HAT1, HAUS5, HAX1, HCLS1, HCST, HDAC1, HDAC10, HDAC9, HDHD2, HDIP1, HECTD1, HELB, HELLS, HERPUD2, HIBCH, HIGD2A, HIKESHI, HINT1, HINT3, HIVEP1, HLA-A, HLA-B, HLA-C, HLA-E, HLA-F, HLF, HMCES, HMGA1, HMGB2, HMGCL, HMGN1, HMGN2, HMOX2, HNRNPA0, HNRNPA1, HNRNPA2B1, HNRNPA3, HNRNPAB, HNRNPC, HNRNPDL, HNRNPF, HNRNPK, HNRNPLL, HNRNPM, HOXB2, HPGD, HPS1, HS2ST1, HS3ST3B1, HSD17B7, HSF1, HSF2, HSP90AA1, HSPA8, HYOU1, IAH1, ICA1, ICAM3, ICOS, IDI1, IDNK, IFI27L2, IFIH1, IFNAR2, IFT25, IFT27, IGFL2, IGFLR1, IK, IKBKE, IKZF1, IKZF2, IKZF3, IKZF4, IL10, IL10RA, IL12RB1, IL12RB2, IL16, IL17RA, IL18R1, IL18RAP, IL1R2, IL21, IL21R, IL27RA, IL2RA, IL32, IL33R, IL4R, IL6R, IL7, ILF3, IMMT, IMPA1, INCENP, ING5, INO80C, INPP1, INPP4B, INPP5F, INSL3, INTS10, INTS4, IPCEF1, IPPK, IRF1, IRF4, ISCU, ISG15, ISG20, ISOC1, ISOC2, IST1, ITGA4, ITGAL, ITGB2, ITGB7, ITGB8, ITK, ITPR2, ITPRIPL1, IZUMO4, JADE2, JAGN1, JAK1, JAK3, JAKMIP1, JARID2, JPT1, JUNB, KAT2B, KAT6A, KAT7, KBTBD4, KCNA3, KCNN4, KDM2B, KHDC1, KIAA0586, KIF1B, KIF20B, KIF3A, KLC2, KLHDC3, KLHDC7B, KLHL11, KLHL27, KMT2E, KNL1, KPNA1, KRCC1, KRIT1, KRT10, KRT86, KSR2, L3MBTL3, LAG3, LAIR2, LAMTOR4, LAPTM4B, LAPTM5, LAT, LAX1, LAYN, LBH, LCK, LCMT1, LCP1, LCP2, LDAH, LDHA, LDHB, LDLRAD4, LEF1, LENG8, LEPROTL1, LIMD2, LIMS1, LINS1, LLPH, LMNB1, LMNB2, LMOD3, LONP2, LPAR2, LPCAT4, LPIN2, LPXN, LRBA, LRCH4, LRP8, LRRC2, LRRC28, LRRC56, LRRC61, LRRFIP1, LSM4, LSM5, LSM8, LSP1, LTA, LTB, LUC7L2, LY6E, LY9, LYPLA2, LYRM1, LYRM7, LYSMD3, MACROH2A2, MAD1L1, MAD2L1, MAF, MAL, MALT1, MAN1B1, MAN2C1, MAP1LC3A, MAP2K3, MAP4K1, MAPK13, MAPK1IP1L, MAPKAPK2, MAPKAPK3, MAPKAPK5, MASTL, MAT2B, MBIP, MBOAT1, MBOAT7, MCCC2, MCF2L2, MCM5, MCM7, MDGA1, MDH1, MDH2, MEAF6, MED19, MED28, MED29, MED31, MED4, MEI1, MEMO1, MEOX1, MESD, METTL17, METTL23, METTL26, METTL5, METTL8, MFAP1, MFSD2B, MGME1, MICAL2, MICALL2, MICU2, MIER1, MIIP, MKI67, MLH1, MLLT3, MLLT6, MLYCD, MMAA, MOAP1, MOB3A, MORF4L1, MPC2, MPDU1, MPHOSPH8, MPHOSPH9, MPV17, MRPL11, MRPL18, MRPL19, MRPL41, MRPL47, MRPL48, MRPL50, MRPL54, MRPL55, MRPL57, MRPS11, MRPS18A, MRPS34, MRPS6, MRTO4, MSI2, MSMO1, MSRB1, MT1X, MTCH2, MTERF4, MTHFD1, MTHFD2, MTIF3, MTX1, MTX2, MVP, MYCBP2, MYD88, MYL12A, MYL6, MYL6B, MYO1G, MYO7A, MZT1, MZT2A, N4BP2L2, NAB1, NABP1, NACA2, NADSYN1, NAP1L1, NAP1L4, NBR1, NCAPH, NCAPH2, NCBP2, NCF4, NCK1, NCK2, NCKAP1L, NCLN, NCOR1, NCOR2, NDC80, NDFIP1, NDFIP2, NDUFA5, NDUFA7, NDUFB8, NDUFC1, NDUFS5, NDUFV2, NECAP2, NELFE, NELL2, NEMP2, NEU3, NF2, NFATC2, NFE2L2, NFKB2, NFKBIA, NFKBIB, NFYB, NFYC, NIBAN1, NINJ1, NINJ2, NIPA1, NIPA2, NIPAL3, NIPSNAP1, NLRC5, NLRP1, NMB, NME3, NMRAL1, NMT2, NOA1, NOAZFP, NOL12, NOL7, NOP10, NOP14, NOP58, NOPCHAP1, NPIPB4, NPM1, NPM3, NR3C1, NRBF2, NRBP1, NSD1, NSD2, NSD3, NSFL1C, NSL1, NTRK1, NUCB1, NUDT1, NUDT16L1, NUDT21, NUDT22, NUDT5, NUDT6, NUGGC, NUP210, NUP37, NUP43, NUP62, NUTF2, NXPE3, OARD1, OAS3, OASL, OAZ1, OBI1, OCIAD1, OCIAD2, ODC1, OGDH, OLA1, OLFM2, OMA1, OPTN, ORAI1, ORC6, ORMDL1, ORMDL2, ORMDL3, OST4, OTUB1, OXCT1, OXNAD1, OXSR1, P2RX5, P4HTM, PA2G4, PAFAH1B2, PAG1, PAIP2, PAK1IP1, PAK2, PANK4, PAPSS1, PARK7, PARP1, PARP15, PATL2, PBX4, PBXIP1, PCBP1, PCED1B, PCGF1, PCID2, PCK2, PCLAF, PCNA, PCNP, PCNX2, PCSK7, PCYT2, PDCD1, PDCD10, PDCD5, PDCD7, PDE3B, PDE4B, PDE7A, PDGFA, PECR, PELI1, PEX3, PEX6, PFKL, PFKP, PFN1, PGAM1, PGAP1, PGPEP1, PGS1, PHACTR2, PHF1, PHF11, PHF19, PHLDA1, PHTF2, PI16, PIGBOS1, PIGF, PIGK, PIGP, PIK3CA, PIK3IP1, PIK3R1, PIM1, PIM3, PIN1, PIP5K1B, PISD, PKD2, PKIA, PKM, PLA2G2C, PLAAT4, PLCL1, PLEKHB2, PLEKHF1, PLEKHN1, PLGRKT, PLK3, PMAIP1, PMCH, PMF1, PMM1, PMPCB, PMVK, PNISR, PNKP, POGZ, POLE3, POLR2C, POLR2D, POLR2J, POLR2J3, POLR3A, POLR3E, POLR3GL, POLR3K, POP5, POP7, POU2F2, POU3F1, POU5F1, PPA1, PPA2, PPDPF, PPHLN1, PPM1B, PPM1G, PPM1K, PPM1M, PPP1CA, PPP1CC, PPP1R11, PPP1R12A, PPP1R18, PPP1R2, PPP1R7, PPP2CA, PPP2R2B, PPP2R2D, PPP2R3C, PPP4C, PPP4R3B, PPWD1, PRC1, PRDM1, PRDM8, PRDX1, PRDX2, PRELID3B, PREP, PRKAR1A, PRKAR1B, PRKCH, PRKCQ, PRKD2, PRMT7, PRPF18, PRPF3, PRPF6, PRPSAP2, PRR13, PRRC2C, PSAT1, PSIP1, PSMA1, PSMA2, PSMA5, PSMA7, PSMB1, PSMB3, PSMB6, PSMB8, PSMB9, PSMC5, PSMD14, PSMD4, PSMD6, PSMD7, PSMD8, PSME1, PSME2, PSME4, PSMG1, PSTPIP1, PTER, PTGES3, PTK2B, PTP4A1, PTP4A3, PTPA, PTPN11, PTPN22, PTPN7, PTPRC, PTPRJ, PTPRN2, PTRH1, PTTG1, PTTG2, PUF60, PYGO2, PYHIN1, PYM1, PYROXD1, QTGAL, QTRT2, R3HCC1, R3HCC1L, R3HDM4, RAB14, RAB27A, RAB30, RAB35, RAB37, RAB5A, RABGGTB, RAC2, RACK1, RAD21, RAD23A, RAD51C, RALBP1, RALGDS, RAN, RANBP1, RANGAP1, RANGRF, RAP1A, RAP1GDS1, RARA, RASAL3, RASGRP1, RASSF5, RBBP4, RBBP6, RBCK1, RBM12, RBM38, RBM8A, RBPJ, RBX1, RCAN3, RCSD1, RDH11, RDH5, REC8, RECQL, RELB, RERE, RESF1, REST, RETREG1, RFC4, RFFL, RFTN1, RGL4, RGS1, RGS10, RGS13, RGS14, RHBDD2, RHEB, RHNO1, RHOF, RHOG, RHOH, RIC3, RILPL2, RINL, RIOK1, RIOK3, RLF, RLN2, RMI2, RMP64, RNASEH2B, RNF115, RNF145, RNF166, RNF167, RNF170, RNF187, RNF19A, RNF212, RNF213, RNF214, RNF34, RNF4, RNGTT, RNPS1, ROCK1, ROGDI, RORA, RPA1, RPA3, RPL10A, RPL11, RPL13A, RPL14, RPL18, RPL18A, RPL19, RPL21, RPL23, RPL23A, RPL24, RPL28, RPL30, RPL36AL, RPL4, RPL6, RPL7L1, RPLP1, RPS10, RPS11, RPS15, RPS15A, RPS16, RPS19, RPS2, RPS20, RPS25, RPS26, RPS27, RPS27L, RPS29, RPS3, RPS6KA5, RPS6KB2, RPSA, RRM1, RRP8, RSBN1, RSL24D1, RSRC2, RSRP1, RTF1, RTKN2, RTRAF, RUBCN, RUNX1, RUVBL1, RWDD1, RWDD3, RYR1, S100A4, S1PR4, SAAL1, SACK1G, SACS, SAMD10, SAMD4B, SAMD9, SAMSN1, SAP18, SARAF, SARDH, SAYSD1, SBK1, SBNO1, SC5D, SCAF11, SCAMP2, SCAMP4, SCAP, SCFD1, SCYL1, SDF2L1, SEC11C, SELENOT, SELL, SELPLG, SENP6, SENP7, SEPHS1, SERPINB1, SERPINB9, SERPINE2, SESN2, SESN3, SETD6, SF1, SF3B5, SFI1, SFT2D1, SFXN1, SGMS1, SGPP2, SH2D2A, SH3BGRL3, SH3BP1, SH3GLB1, SH3TC1, SHFL, SHKBP1, SHMT1, SHMT2, SHOC2, SHPK, SIAH2, SIGIRR, SIK2, SIMC1, SIRAL2, SIRPG, SIRT5, SIRT7, SIT1, SKAP1, SKP1, SLA, SLA2, SLAMF1, SLAMF6, SLBP, SLC16A10, SLC1A5, SLC25A12, SLC25A3, SLC25A38, SLC25A45, SLC26A11, SLC27A2, SLC2A3, SLC2A4RG, SLC35A3, SLC35C1, SLC35E1, SLC35E2B, SLC35E4, SLC35F2, SLC38A1, SLC39A13, SLC39A3, SLC41A1, SLC5A3, SLC67A2, SLC71A1, SLC7A6, SLC7A6OS, SLC8B1, SLC9A9, SLCO4A1, SLF1, SLFN5, SMAP1, SMAP2, SMC6, SMCHD1, SMDT1, SMG9, SMIM12, SMPD3, SNAP47, SNRNP200, SNRNP40, SNRPA, SNRPA1, SNRPB, SNRPB2, SNRPD2, SNRPD3, SNRPF, SNRPG, SNRPN, SNU13, SNUPN, SNX20, SNX5, SOCS1, SOCS3, SOCS4, SOD1, SP100, SP140, SP4, SPATA13, SPATA32, SPCS1, SPG7, SPINK2, SPN, SPNS1, SPNS3, SPOCK2, SQOR, SRGN, SRI, SRM, SRP9, SRPRB, SRRT, SRSF1, SRSF2, SRSF5, SRSF6, SRSF7, SRSF8, SS18L2, SSR1, SSR2, SSU72, ST8SIA1, STAM, STAMBPL1, STAT1, STAT3, STAT4, STAT5A, STAU1, STING1, STK16, STK17B, STK32C, STK4, STMN3, STMP1, STN1, STX11, STX5, SUB1, SUGT1, SUMO1, SUMO2, SUMO4, SURF4, SUSD3, SUZ12, SVBP, SYNE2, SYNGAP1, SYNRG, SYS1, SYT12, SYTL1, SYTL3, TACC3, TAF12, TAF3, TAF7, TAF9, TAFA2, TAGAP, TANK, TAP1, TAPBPL, TAX1BP1, TBC1D10C, TBC1D19, TBC1D4, TBCB, TCAF2, TCEA1, TCTN3, TDP1, TDRD3, TECPR2, TECR, TENT5C, TERF2IP, TESMIN, TESPA1, TEX264, TFB1M, TFRC, TGDS, TGFBR3L, THADA, THAP1, THAP6, THEM4, THEMIS, THYN1, TIAM1, TIAM2, TIFA, TIGIT, TIMCC, TIMM10, TINF2, TIPIN, TIRAP, TLK1, TMA7, TMBIM6, TMC6, TMC8, TMCC2, TMED5, TMEM106C, TMEM120B, TMEM14A, TMEM154, TMEM156, TMEM169, TMEM175, TMEM18, TMEM200A, TMEM216, TMEM248, TMEM41A, TMEM43, TMEM60, TMEM70, TMOD1, TMPO, TMSB10, TMUB2, TMX1, TMX2, TNF, TNFAIP3, TNFRSF13B, TNFRSF14, TNFRSF18, TNFRSF1B, TNFRSF25, TNFRSF4, TNFRSF8, TNFRSF9, TNFSF12, TNFSF14, TNIK, TNIP1, TNIP2, TNIP3, TNKS, TNPO1, TNPO3, TNS4, TOB1, TOM1, TOMM7, TOP1, TOPBP1, TOPORS, TOR1A, TOX, TOX2, TP53BP2, TP73, TPD52L2, TPK1, TPM3, TPR, TRABD, TRABD2A, TRADD, TRAF1, TRAF2, TRAF3, TRAF3IP3, TRAF5, TRAPPC1, TRAPPC10, TRAPPC4, TRAPPC9, TRAT1, TRIB2, TRIM11, TRIM14, TRIM32, TRIM37, TRIM69, TRIM8, TRIP11, TRIR, TRMT10B, TRMT112, TRMT1L, TRPC4AP, TSC22D4, TSLIG1, TSPAN14, TSPAN17, TSPAN5, TSPYL1, TSSC4, TSTD1, TTC17, TTC22, TTC39C, TTF2, TUBA4A, TULP4, TUT7, TWF2, TXN, TXNDC17, TXNDC9, TYMP, TYW5, U2AF1L4, UBA52, UBA6, UBASH3A, UBASH3B, UBB, UBC, UBE2D2, UBE2D3, UBE2I, UBE2L3, UBE2N, UBE2S, UBE2T, UBL3, UBL5, UBN1, UBXN1, UBXN6, UBXN8, UCHL3, UCP2, UFC1, UFD1, UFL1, UGP2, ULK3, UMAD1, UMPS, UQCR10, UQCRB, UQCRC2, UQCRFS1, URM1, UROS, USE1, USF2, USP12, USP15, USP16, USP20, USP32, USP47, UTS2, UXS1, VAMP1, VAMP2, VAMP4, VAMP8, VASP, VCF1, VCP, VCPKMT, VDAC1, VDR, VMA22, VMP1, VOPP1, VPS11, VPS25, VPS28, VPS33A, VRK1, VRK3, VTI1B, VWA5A, WAPL, WBP11, WDR1, WDR18, WDR45B, WDR53, WDR76, WDR77, WDR91, WHRN, WIPF1, WNK1, WNT10A, WTAP, WWOX, WWP1, XAB2, XPC, XRCC1, XRCC3, XRCC5, XRCC6, XRN1, YARS2, YBEY, YIF1B, YIPF2, YPEL5, YWHAB, YWHAZ, ZAP70, ZBED2, ZBP1, ZBTB2, ZBTB22, ZBTB25, ZBTB32, ZBTB38, ZBTB7B, ZC3H12A, ZC3H12C, ZC3H12D, ZC3H7A, ZCCHC8, ZDHHC18, ZFAND6, ZFP57, ZFYVE28, ZMAT2, ZMAT3, ZMYM5, ZNF101, ZNF140, ZNF155, ZNF180, ZNF207, ZNF222, ZNF267, ZNF281, ZNF284, ZNF292, ZNF331, ZNF37A, ZNF410, ZNF444, ZNF524, ZNF558, ZNF563, ZNF569, ZNF653, ZNF655, ZNF672, ZNF675, ZNF706, ZNF708, ZNF714, ZNF75A, ZNF782, ZNF791, ZNF792, ZNF80, ZNF805, ZNF816, ZNF831, ZNF880, ZNF90, ZNG1E, ZNHIT3, ZNRF1, ZSCAN2, ZSCAN25, ZXDC
